Paper: PMC10132160
Source: Rummagene, which extracts columns of genes from supplementary tables. Genes are given as human symbols even where the study used another organism, and not in the table's order.

Column: jciinsight-8-165867-s245.xlsx-Supplemental_Table_1-Unnamed_1; jciinsight-8-165867-s245.xlsx-Supplemental_Table_8-Unnamed_1
Caption: Supplemental tables 1-10
Genes (442): SFRP4, GSTO1, TST, ADPGK, SAA2, TFF2, CD209, TGFBI, EFHD1, SH2D1B, ARHGAP30, TNNI3, TP53, NAAA, FABP3, ADIPOQ, TGFBR3, APOA2, CD55, FRK, DLK1, FTL, ATAD1, BMP10, HSPG2, COMT, LILRA5, BMP6, PSAP, ART3, FOLH1, B4GALT2, CR1, CREG1, CSDC2, WFDC1, NOTCH3, OLFM3, CREB3L4, PRSS2, MXRA8, FGFBP1, SRXN1, SVEP1, SERPINA11, PENK, CHI3L1, MANBA, CLSTN2, CTSF, KLK10, GOT1, IL21R, SPON2, CTHRC1, NRBP1, DSG2, IL36A, ACE, CD93, GP1BA, PMM2, ENG, KDR, REG3G, RSPO3, RGMB, PGM1, ACSF2, EBI3, APOA5, LEPR, MYOM2, VPS28, ENPP5, MXRA7, STOML1, LRRK2, RAB31, DCTN2, MANEA, CCDC50, RAP1GDS1, TRIAP1, DLL4, KPNA1, TEK, DDOST, BAGE3, LEP, TMEM132A, UNC5B, SAA1, BGN, BMP4, TFF1, WDR1, B4GALT1, APOA1, MLF1, TNFRSF4, MMP7, PARP16, EFS, YARS1, RGMA, GHRL, CCL15, KPNA2, ASPN, FKBP6, DKKL1, MYL3, GLO1, FAP, TPST2, HSPB6, ACP6, TFPI2, RPN1, ATF6, RPS6KB1, MEOX2, IL10RA, FSTL1, DCTPP1, EPHB4, HAMP, CLU, RRAS2, TNFRSF1B, CLIC5, ALDOC, PPIC, KAZALD1, GAA, MYL6B, MLN, RPS3, CBLN1, F11, MYG1, SIGLEC12, VPS29, MDGA1, BOC, CRIP2, NRP1, SMOC2, RNF8, PLA2G7, GDF15, EHMT2, PARVA, PAM, SPINK5, ASGR1, VEGFA, PRSS1, CAPN3, JAG1, GCDH, TMX3, TAPBP, NAALADL1, FSTL3, PRSS57, PPT1, PGP, C1R, XXYLT1, PRCP, TTL, NXT1, CKMT1A, HAT1, IGF2R, AMIGO2, THBS4, CRLF1, ANTXR1, NXPH2, NRCAM, CD248, C3, NAALAD2, SEMA6B, CA11, SLIT3, CLCA2, SH2D3C, ADH7, AKT2, PDGFC, APOB, COL6A3, B3GNT8, HERC5, TREM2, SLITRK6, CD99L2, CBLN4, MFAP4, LRRC32, ETFA, MSMP, CKAP2, HLA-DRB3, CASQ1, GM2A, COL9A1, FBXL4, PCOLCE, GREM2, IGFBP2, PLCG1, MGAT4B, VNN2, CCL21, DSC2, GALNT16, FGB, C16orf54, BTLA, IL15RA, FAM177A1, MSR1, SEMA3G, FCN3, SIRT3, HPCAL1, LSAMP, THSD1, CRISP2, PIGR, EFNB2, CD46, C1GALT1C1, SULT1A3, PLXND1, ZP4, NGFR, SCUBE3, PNLIP, HHIP, NCAM1, APOF, EMC1, GCK, LRRC15, ANGPTL1, MPO, KCNMB3, RAB35, UBE2D3, SEMG2, CPM, LOC102724197, LCP1, NHEJ1, IGFBP1, LACRT, BCHE, CD5L, SERPINA1, RHOB, STAU1, SPA17, PFDN5, NPPB, ACAN, KERA, PRSS3, COL28A1, C1QBP, SLC5A8, CDH17, IGFBP7, ARFGAP1, METAP1, UBC, ETS2, LTBP4, GLA, CRYZL1, COL3A1, TEX29, FTMT, EBAG9, GRB14, TINAGL1, ALPI, BTN3A3, FGL2, CDON, DNAJB12, EPHB1, PTPRJ, GAS6, STK16, WFIKKN2, SRP14, RNASE1, CELA2A, ACTN2, RPA2, C6orf58, ESAM, TRDMT1, NPS, MATN4, TNFRSF1A, CD14, GPC6, PEAR1, NBL1, PIP, KCNAB2, DCUN1D5, BMP7, CRP, HJV, RARRES2, ENPP2, CILP2, CTRB1, NAE1, CDNF, TFRC, KIF3A, CHAD, S100A12, APLP1, ALDOB, ENTPD5, TIE1, PRELP, ANGPT2, SCIN, NRAS, PRH1, NRP2, ESD, SERPIND1, NLGN1, MMP19, GHR, DKK3, FGL1, KRT19, RNF128, PLD3, WARS1, GRN, KLHL13, ADAM9, ARPC3, OTC, ATF6B, CRELD1, THBS2, HS6ST3, FGFR1, PSMA5, NFKBID, EFEMP1, RAB27A, GBP2, TPRKB, MICALL2, EMILIN3, IL33R, ALCAM, COPS2, THBS3, NELL1, F8, HIPK3, CYP3A4, CTRB2, ACAT2, CA6, PLAU, PGRMC1, NTS, LRP10, BCAM, CPVL, MET, BIRC5, CCDC126, ANTXR2, APOC3, ERAP2, CR2, SCARF2, GGH, CFHR1, ASPH, CHRDL2, HBZ, SERPINF1, UBE2D2, TIMP1, LGALS8, IL3RA, PDLIM4, ST3GAL1, CDH5, TNFRSF19, LAG3, IL19, NR1H2, IL18, HPD, COL10A1, ADAMTSL2, MRM3, KRTAP2-4, COL15A1, PXDN, PLOD2, AIF1L, SCGB2A1, PLA2G2A, FABP4, MYOC, SELE, TWSG1, SMOC1, DLL1, DNAJB9, NDC80, ACP5, ADAM23, FAM3B, TLR5, EPO, OAF, ST6GALNAC6, FAM171A2, LOXL2

Column: jciinsight-8-165867-s245.xlsx-Supplemental_Table_3-Unnamed_1
Caption: Supplemental tables 1-10
Genes (48): ANTXR2, FAP, CD209, WARS1, PXDN, DLL1, ANTXR1, MLF1, MMP19, CELA2A, LEP, ATF6, C6orf58, CDH5, CR2, ACP5, THBS2, CBLN4, THSD1, MSMP, CD93, CD248, CLSTN2, IL33R, NOTCH3, NRP1, HAMP, CA6, CHAD, DLL4, ANGPT2, SMOC2, ADIPOQ, APOF, PIP, TNFRSF4, CRIP2, RPS3, KAZALD1, FGL1, FGFBP1, RGMA, HSPG2, APOB, IGFBP2, ALDOC, PLAU, COL15A1
